Paper: PMC9814973
Gene lists read by software from the paper's tables and supplementary files (Rummagene). Names were converted to human gene symbols, whatever the organism studied; row order is not kept.

Column: Table_4.xls-network-Unnamed_1
Caption: Click here for additional data file
Genes (197): SH3PXD2A FOXD1 MYB PCDH9 CCND1 TFPI CGN JKAMP C1orf198 PLAG1 ATP9A RGS4 ITGB3BP CTSA ADCY3 MMD ACTN1 E2F7 PKIA LIPA DPY19L1 SLC25A4 RAB4A SH3BGRL2 VCL CSRNP3 UXS1 RAB11A CDK1 PCLAF DLG5 ARNT2 GJC1 LIMS1 MYO5B CLCN3 COL1A1 CDC6 STON2 TRPC3 JAKMIP2 PKDCC ELOVL6 ACVR2A NLK DAG1 PRRX1 OST4 FSTL1 MEIS1 FAT3 DNM3 NECTIN1 CYP26B1 MFAP3L MAL2 NRIP1 PRTG TRIM71 MANEAL MYORG CHEK1 SDC4 IL10 ZFHX4 CCNE2 HOXD1 EPHA7 KIF2A ADAM12 F2R ACVR1 PDE5A H3-5 KIF5A TPP1 CENPF PHLDA3 POSTN PDGFA HOXA3 KIF20A RRM2 IL12A CLDN1 PTK7 KIAA1549L COL3A1 SPARC RAI14 NET1 SNN MT1E E2F8 PLA2G12A RGMA CTTN CTDSPL PDE3A CCNF HOXA10 ADAMTS5 ARG2 EDA2R SHCBP1 CTHRC1 KREMEN1 CCNA2 TACC2 BEX3 POLR3G H2AX LGALSL GRHL1 PANX1 YPEL5 ASAP2 ITM2B SOX11 S1PR2 STC1 PRDX6 SKIDA1 ETV1 PTPRJ FBXO16 FOXM1 NPTN DLL1 MED12L ACER2 ID2 SV2A FIGN ITGB3 TRIB3 ANKRD28 LTBP1 TSPAN9 ARHGEF28 TSC22D1 CPOX PIP4P2 CNKSR3 IQCJ-SCHIP1 CDCA8 EYA1 THBS1 IGF2BP3 ZFPM2 IGFBP5 OTUB2 ECE1 ASAH1 NEK2 COL5A2 LRIG3 ANO6 ADAM9 CYSTM1 CHST10 ID4 CDC25A TNC TRAK2 TMSB4X FUT8 PGRMC1 ELOVL7 LRRC8B FOXG1 ITGA2 ESCO2 ARHGAP11A CIT PITPNM2 B4GAT1 RND3 LRP12 IRS1 ESPL1 SLC44A2 MEX3A CEP55 VLDLR FAM219A COL1A2 HMGB3 CA2 WASF3 ITPRIPL2 SEMA4D COL4A1 CKS2 ABHD17C SLC24A3 RARB

Column: fonc-12-1077118.nxml--Gene
Caption: 7 genes (TBX21, ZFHX2, HIST2H2BE, LTBP1, SIAE, HIST1H2AL, and TSPAN9) ( Figure 5G , **Table 3**)  Multivariate Cox proportional hazards regression analysisTBX21ZFHX2HIST2H2BELTBP1SIAEHIST1H2ALTSPAN9
Genes (7): TBX21 H2BC21 LTBP1 SIAE TSPAN9 ZFHX2 H2AC16

Column: Table_3.xls-Sheet1-Table_S3_The_results_of_LASSO_Random_Forest_and_SVM-REF
Caption: Click here for additional data file
Genes (57): YPEL5 RERG TUBB1 H1-5 NET1 MFAP3L H1-4 ANKRD28 KCNH2 ANGPT1 AZGP1 ZG16B F13A1 PRR11 ITPRIPL2 THBS1 CCND1 TMIGD3 ID2 NRG1 RPEL1 BEND2 RPS29 RAB13 SH3PXD2A MANEAL NMU CD22 IGF2BP3 EPCAM CYP26B1 RGS18 CD226 DNM3 EHBP1L1 FXYD5 ABHD17C NACA2 PRDX6 HLA-E TRPV4 MAP3K7CL OST4 CAVIN2 SHOX2 AVEN DAPP1 ZFY VCL KLRF1 PTPRJ ITM2B H2AC6 CNST TMEM26 CX3CR1 AKAP5
